Source: Rummagene, which extracts columns of genes from supplementary tables. Genes are given as human symbols even where the study used another organism, and not in the table's order.

Genes (9): ADIPOQ, APLN, CFD, ITLN1, LEP, METRNL, NAMPT, RARRES2, RETN
Column: 12944_2024_Article_2357.nxml-Table_1-Gene

Paper: PMC11558907
